Paper: PMC9844011
Source: Rummagene, which extracts columns of genes from supplementary tables. Genes are given as human symbols even where the study used another organism, and not in the table's order.

Column: media-1.pdf-1-Antibodies
Caption: obtained from ThermoFisher (Waltham, MA, USA). The sources of antibodies were listed in the **supplementary table 1**
Genes (8): OGDH, PYGB, GAPDH, PECAM1, NDUFA2, ATP5F1C, MRC1, NDUFS3

Column: media-1.pdf-2-Ensembl_ID; media-1.pdf-2-Gene_symbol
Caption: obtained from ThermoFisher (Waltham, MA, USA). The sources of antibodies were listed in the **supplementary table 1**
Genes (30): DUSP1, KLF15, GCK, DDIT4, TSC22D3, ENTPD4, TCIM, CACNA1G, MAP3K6, CPXM2, MYL12B, NNT, CASQ1, SGK1, SLC17A7, HPCAL1, KLF4, SEMA7A, RGCC, BCL2L1, S1PR1, ALDOB, UGP2, HSPB7, NFATC4, EFEMP1, PIM3, BDH1, KCNA5, HTATIP2

Column: media-1.pdf-3-ENSG00000104888; media-1.pdf-3-SLC17A7
Caption: obtained from ThermoFisher (Waltham, MA, USA). The sources of antibodies were listed in the **supplementary table 1**
Genes (70): FREM2, UBE2O, SCN4A, PARM1, CEBPB, ALDH4A1, NNT, P2RY1, HRC, PIK3R1, GAA, RPL36, BDH1, CHP1, ACKR3, CACNA1S, ACADM, SMYD1, MYOM2, STOM, DUSP8, NEDD8, JPH2, FLNC, SOCS2, APLP2, C5orf24, ALDOB, OGDH, NFE2L1, SLC25A4, SESN1, CPXM2, PFKL, IRS1, EGLN3, MLF1, ZBTB16, PPP1R3C, FHL1, IGSF1, MYOZ2, DUSP3, RGCC, SEMA7A, NDUFS6, TSC22D3, HADH, TIMP4, SCN4B, SMG5, MYOT, EFNB3, KLF9, VWA8, PER1, ABRA, SYNPO2, KLF15, NPPA, RASSF3, MMUT, FABP3, TIMP3, GCK, TANK, NIPSNAP2, ILRUN, HTATIP2, MFN2

Column: media-1.pdf-4-ENSG00000070159; media-1.pdf-4-PTPN3
Caption: obtained from ThermoFisher (Waltham, MA, USA). The sources of antibodies were listed in the **supplementary table 1**
Genes (73): SLC38A3, SLC38A10, KLC2, PLAAT3, ABTB2, FBXO40, TSPAN9, PLCB4, XIRP2, OPLAH, MAP3K6, RASL10B, SSH2, C6orf89, MMACHC, SLC25A6, RAPGEF4, MGRN1, ENTPD4, RPL28, XIRP1, PIM3, GPBP1L1, C17orf75, ALPK3, SH2D3C, ACOX1, SLC12A7, RPL23, SH2B3, IRF2BP2, SEC24C, PTPRS, DCUN1D2, PIP4K2B, KCNA5, KCNH2, MGLL, ZFP36, BGN, TEAD1, GRM1, WHRN, NECTIN3, IMPDH2, TRAK1, COX7A2, FEZ1, FITM2, FECH, TRIM55, CASQ1, PER2, EFEMP1, SUGT1, TNNT1, SPARC, HADHB, STC1, SLC22A3, PERM1, SCN5A, KCNA4, PRDX6, IRX5, NR1D1, PPARGC1A, RPLP2, MAOB, SLC30A9, HIPK1, PRNP, HSDL2

Column: media-1.pdf-5-ENSG00000072163; media-1.pdf-5-LIMS2
Caption: obtained from ThermoFisher (Waltham, MA, USA). The sources of antibodies were listed in the **supplementary table 1**
Genes (70): ABCA2, MAX, AUP1, CLK1, KLHL41, TCAP, CIRBP, HCN2, HADHA, RAPGEF1, TBC1D20, CD74, AGAP2, CD36, HECW2, CREBBP, CELF2, CAD, MYL12B, GINS4, CAPN1, CCDC85B, FGF1, TMEM38A, ACAT1, S100PBP, ANGPT1, TOM1L2, VDAC1, CHD4, KCNJ14, TMPO, TRPV4, RTN4IP1, BAG3, TMEM123, TBC1D9B, NR2F2, INAFM2, MID1, NDUFB11, PRKAB2, PMPCA, WFS1, CCDC85C, NACA, OSBP2, PKM, PLCD3, CHD6, ALDH1A2, YBX3, ITPKB, EXTL3, HINT1, RELN, KCNJ11, ZDHHC14, MAP4, PDE4A, PDLIM5, PKIA, ACE, GPC1, EGLN1, RPS6KA2, KDR, PRKD1, EGR3, OPTN

Column: media-1.pdf-6-ENSG00000118922; media-1.pdf-6-KLF12
Caption: obtained from ThermoFisher (Waltham, MA, USA). The sources of antibodies were listed in the **supplementary table 1**
Genes (68): GNPAT, NFIA, ADD1, DTX2, RAMP2, RPL8, CPT2, MAPK1IP1L, FBXW5, SEMA6B, SKP1, PPARGC1B, SQSTM1, RAPGEF2, SGK1, DCHS1, USP14, NKAIN1, CSNK1E, CDS1, CNTFR, CCNL1, FGF18, TBC1D16, KLHL21, HMGCS2, TNFAIP1, ATP6V0A1, IVD, KANSL3, SUCLG2, PLCG1, HSD17B10, S1PR1, PHLDB1, IER5, PACSIN2, CEBPG, LRRC10, FBLN1, HSPB8, TTC7A, PEX11B, SGCG, RAD21, DOK7, HDAC11, ATIC, PKLR, RXRA, PLBD2, RNF14, GPD1, TGFB2, ANKH, PGAP2, CNTN5, ATP2A1, AP4S1, CCNG1, LNPEP, EPPK1, SNRNP70, TMOD1, CREB3L1, FBXL14, DNAJC18, IGFBP5

Column: media-1.pdf-7-ENSG00000091542; media-1.pdf-7-ALKBH5
Caption: obtained from ThermoFisher (Waltham, MA, USA). The sources of antibodies were listed in the **supplementary table 1**
Genes (71): CDH22, FGF13, GTPBP1, KLHL7, PLEC, CEBPD, TM9SF4, NOTCH1, RHBDL1, SLC35A5, MYL9, SCN8A, ACOT2, CDK6, MRPL2, RPL14, ARMCX3, NFIC, MAN2A2, CD151, PPT1, INPPL1, SLC25A11, COMT, CDH20, PRDX4, METAP2, FITM1, SRL, KLHDC3, GYS1, AK3, SULT1A2, SPRY2, TPCN1, IRX3, SLC22A17, CDO1, ARMCX4, ATP5MC3, NUDT3, H3-3B, NACC2, RNF123, CAND2, RAB11FIP5, RPS20, ASB10, RPS15, RPL15, GHR, COL6A2, PICALM, BIRC6, NASP, DLST, FAM78A, TPT1, DNAJB4, DNAJB2, GRAMD1B, TMEM25, TNNI3, ALDH1A1, SLC6A8, LMAN2L, ADORA1, NDUFA8, CCDC80, HPCAL1, RAB5B

Column: media-1.pdf-8-ENSG00000147684; media-1.pdf-8-NDUFB9
Caption: obtained from ThermoFisher (Waltham, MA, USA). The sources of antibodies were listed in the **supplementary table 1**
Genes (28): ARHGEF10L, CPPED1, RACK1, SYNPO2L, TRPM7, ARHGAP27, FAM110B, FBP2, TSPAN7, HLA-DQA2, XDH, GNA12, HBB, COQ9, ACACB, IRAK1, YBX1, STRADB, POTEI, FZD4, CAT, RPS18, MRTFB, NEURL1, CBX7, SNX18, MT2A, RANBP1

Column: media-1.pdf-9-ENSG00000196296; media-1.pdf-9-ATP2A1
Caption: obtained from ThermoFisher (Waltham, MA, USA). The sources of antibodies were listed in the **supplementary table 1**
Genes (51): JPH2, ALDH4A1, SMG5, COX7A2, GPC1, PPP1R3C, DCUN1D2, KLHL21, SLC25A13, TMOD1, ATP5MC3, RNF128, NDUFA8, SMYD1, CD36, C5orf24, FECH, PRNP, NDUFS6, PDLIM5, TGM2, MMUT, NDUFS8, RPS27L, CHP1, RPSA, IRS1, HRC, GLUL, GYS1, MAP3K20, PYGB, MGRN1, VAPA, PIP4K2B, GOT2, OGDHL, ACO2, MAPKAPK2, TRAK1, RPL18A, ACOX1, TPT1, NIPSNAP2, MRPL2, GCK, CS, MGLL, GPD1, RPS15, APLP2

Column: media-1.pdf-10-ENSG00000136872; media-1.pdf-10-ALDOB
Caption: obtained from ThermoFisher (Waltham, MA, USA). The sources of antibodies were listed in the **supplementary table 1**
Genes (55): ELOC, SRSF2, CFL2, SLC17A7, EGLN1, ABTB2, ATP5MC2, TEAD1, GPBP1L1, RPLP2, PALLD, COPZ1, GHR, MMD, CREBBP, PSME2, NDUFB7, ATP5MC1, OXCT1, FAM120C, RPL36, TNFAIP1, CDH13, CD47, TSPAN7, PGAP2, ANAPC11, SLC40A1, NDUFB11, GPT2, SERPINH1, SEC24C, SEC23A, RPL23, DLST, RPS20, CELF2, CRAT, ALKBH5, RPL28, PDK4, NAXE, SRL, LPGAT1, MFN2, ATP5MK, DDIT4, SIDT2, RPS14, ANGPTL2, SGCG, IVD, ANXA11, ASB8, SCARA5

Column: media-1.pdf-11-ENSG00000132763; media-1.pdf-11-MMACHC
Caption: obtained from ThermoFisher (Waltham, MA, USA). The sources of antibodies were listed in the **supplementary table 1**
Genes (60): SEMA6D, NFIB, PIN4, DOK7, FLOT2, RBM18, TNNI3, NIBAN2, CLCN7, USP5, FHL1, INAFM2, RPL14, LPL, GUCD1, EFNB3, ILRUN, LYPLA1, AK3, CLIC4, UBA3, SYNPO2L, CNST, SCN5A, TMEM182, CYCS, HSDL2, ACAA2, PERM1, SERINC1, CTSC, MYO1C, MKNK2, PRXL2B, FGF1, PC, S100PBP, OAT, PLEKHA1, EMP1, UBE2O, FAU, CAPN2, AMD1, RAD21, RPL35, SQSTM1, MAEA, KLC2, ABCA2, CBFA2T2, ANKH, TBC1D9B, DNAJB5, ABHD5, ESRRB, NNT, HINT1, NEDD8, MORF4L2

Column: media-1.pdf-12-ENSG00000153179
Caption: obtained from ThermoFisher (Waltham, MA, USA). The sources of antibodies were listed in the **supplementary table 1**
Genes (48): PPARGC1A, COPS8, SNN, BMI1, GNA12, BTG1, MRPS30, GJA1, TIMP3, CYP26B1, ACSS2, IMPDH2, INKA2, TMEM38A, CAT, PDAP1, APMAP, HSPB8, TCF4, GSTM5, SRR, ATP1A4, CORIN, PLXNB2, BANF1, VDAC1, AMFR, AKT2, MAF, PRDX4, CHMP1A, UBE3B, FAM162A, OTUD1, NR3C2, C12orf57, AGPAT1, RAB2A, UBQLN4, BTBD7, REPIN1, ENSA, EGLN3, ATP2A2, CSNK1E, ZNF521, CTBP1, TANK

Column: media-1.pdf-12-RASSF3
Caption: obtained from ThermoFisher (Waltham, MA, USA). The sources of antibodies were listed in the **supplementary table 1**
Genes (49): TCF4, EGLN3, CTBP1, NOMO2, FAM162A, AMFR, MRPS30, INKA2, VDAC1, ATP1A4, BMI1, AKT2, TIMP3, ATP2A2, BTG1, PPARGC1A, REPIN1, PDAP1, APMAP, PLXNB2, PRDX4, CHMP1A, SNN, CAT, ACSS2, RAB2A, CYP26B1, NR3C2, SRR, CSNK1E, BTBD7, GJA1, ENSA, C12orf57, HSPB8, COPS8, UBE3B, TANK, CORIN, GSTM5, OTUD1, AGPAT1, UBQLN4, GNA12, MAF, TMEM38A, IMPDH2, BANF1, ZNF521

Column: media-1.pdf-13-ENSG00000166411; media-1.pdf-13-IDH3A
Caption: obtained from ThermoFisher (Waltham, MA, USA). The sources of antibodies were listed in the **supplementary table 1**
Genes (57): FITM1, LNPEP, PEX11B, NDUFAB1, RPS19, NDUFA6, LPIN1, SOCS2, CAMK2D, RAC1, RPS18, DGAT2, SUGT1, EXOSC3, PTPN3, KLHL7, GTPBP1, CNGA3, MRFAP1, DCUN1D5, ACE, PIP4K2C, ACADSB, DCAF11, CASKIN2, PDK2, NDRG2, ZC3H7B, FNIP1, RTN4IP1, ATR, CASQ2, RPS5, RC3H2, PARM1, SNRPA, ANP32B, RPL8, HYOU1, ARHGAP21, EHD4, MYO9A, HADHA, DPEP1, NFS1, CDK16, SRSF11, P4HB, CYTH1, GOT1, AHCY, CPE, FITM2, RHOT2, EPAS1, FBXL14, TMEM201

Column: media-1.pdf-14-ENSG00000198258
Caption: obtained from ThermoFisher (Waltham, MA, USA). The sources of antibodies were listed in the **supplementary table 1**
Genes (58): WFS1, RPL22L1, C19orf47, PANK1, MARCKS, PRUNE1, NACA, GLRX, PCSK6, ATP6V0A1, TRIM44, BNIP3, RPL15, NKIRAS2, RAP1B, ATP6AP1, ANK2, RPS4X, H2AZ1, TMEM256, TEX261, DPYSL2, GPR27, GANAB, ZBTB47, STAT1, FKBP10, GIT1, ATP6V1F, RAF1, IGIP, RPL35A, HSD17B8, QKI, HADH, PSMA1, TBC1D20, HADHB, RBM15B, TSPAN9, SLAIN2, ATG9A, ENOX1, MARCHF6, CPXM2, NFE2L1, FAM78A, DMAC2L, KLHL12, TCAIM, RAPGEF4, MRPL35, DUSP3, RBM38, C5orf15, CSDC2, PACSIN2, BAX

Column: media-1.pdf-14-UBL5
Caption: obtained from ThermoFisher (Waltham, MA, USA). The sources of antibodies were listed in the **supplementary table 1**
Genes (57): RPL22L1, WFS1, NACA, BNIP3, MRPL35, RAF1, PCSK6, PSMA1, TCAIM, BAX, ATG9A, RAP1B, ATP6AP1, H2AZ1, FKBP10, TRIM44, RPL35A, TSPAN9, NKIRAS2, RPL15, ENOX1, TMEM256, IGIP, TEX261, DMAC2L, HADHB, KLHL12, ATP6V1F, ATP6V0A1, ZBTB47, GIT1, TBC1D20, RBM15B, ANK2, STAT1, FAM78A, CPXM2, HSD17B8, SLAIN2, C19orf47, HADH, RPS4X, PACSIN2, PRUNE1, GANAB, MARCKS, RBM38, QKI, RAPGEF4, GPR27, DUSP3, GLRX, DPYSL2, NFE2L1, CSDC2, PANK1, C5orf15

Column: media-1.pdf-15-ENSG00000132824; media-1.pdf-15-SERINC3
Caption: obtained from ThermoFisher (Waltham, MA, USA). The sources of antibodies were listed in the **supplementary table 1**
Genes (65): UBE2N, NDUFS4, PTGES3, COL6A2, TAB1, PEX5, NR3C1, MYADM, RMDN3, C1orf21, CPEB2, PHLDB1, ASB12, SMTN, REEP1, PPP1R12A, SLC6A8, HBS1L, ZDHHC14, PLAAT3, PSMD1, UQCC5, RPL5, MAT2A, TRIM55, QSOX1, ACKR3, NECAP1, AKT1, ABRA, CTDSP1, PLPBP, EI24, DESI2, RORC, MEF2C, HMGCS2, FLNC, PPP1R14B, EDF1, FTO, ADD1, VWA7, AUP1, CDC42EP3, TMBIM6, PRDX6, TERF2IP, NPC1, HNRNPH3, DTX2, MAFG, PSKH1, STAT5A, MYPN, EMC3, MRPS21, CCNG1, SLC2A4, RPL12, CAP1, RNF123, CAMTA1, RAB5B, ALDH6A1

Column: media-1.pdf-16-ENSG00000146677; media-1.pdf-16-AC004453_8
Caption: obtained from ThermoFisher (Waltham, MA, USA). The sources of antibodies were listed in the **supplementary table 1**
Genes (21): WASL, HIF1A, HLA-DQA1, NARF, PDHA1, MZT1, S100A4, HMGCS1, CPT2, SYNPO, LRRC59, RAMP3, CHCHD7, XIRP1, SUMO2, EPN3, PRDX5, UCHL5, MAGOHB, ACTN3, MRPS14

Column: media-1.pdf-17-ENSG00000133112; media-1.pdf-17-TPT1
Caption: obtained from ThermoFisher (Waltham, MA, USA). The sources of antibodies were listed in the **supplementary table 1**
Genes (43): KLHL21, TMOD1, SLC6A6, ACOX1, CYCS, SLC19A2, GYS1, PYGB, FAM162A, PIP4K2B, ZBTB16, GHR, PER1, TRAK1, ATP5MK, MGLL, SCARA5, CD47, COX7A2, MARCKS, ATP5MC3, SMYD1, PSMA1, IRS1, PCSK6, SQSTM1, NDUFS8, GLUL, CALM2, RPS24, MFN2, NDUFB11, BTG1, ESRRB, MGRN1, ENSA, SIDT2, VAPA, GNA12, ANGPTL2, CDH13, NIPSNAP2, GPC1

Column: media-1.pdf-18-ENSG00000187446
Caption: obtained from ThermoFisher (Waltham, MA, USA). The sources of antibodies were listed in the **supplementary table 1**
Genes (60): MAPKAPK2, ATP6V0A1, STAT5A, C5orf24, C5orf15, RPL35A, ARHGEF3, ATP5MG, PPP1R14B, ZNF521, RHOBTB1, EIF2B4, RPS11, MRPS30, NDUFAB1, SIRPA, RPS15, RAI14, NDUFA12, CRY2, HSCB, ECE1, APLP2, HNRNPUL2, SH3KBP1, SMG5, GPT2, WDR12, RPL22L1, SDHA, RPSA, TGM2, CHCHD10, KBTBD3, ELOC, GCK, RAB12, RRAD, SCN5A, RPS20, AQP1, BSDC1, TP53INP2, DCUN1D2, RAN, NDUFB7, RPS4X, OGDHL, HBB, TUBA4A, MAP3K20, FMNL3, STRN4, CISH, PRDX4, RAC1, COX5A, HSPE1, RPS18, NDUFS4

Column: media-1.pdf-18-CHP1
Caption: obtained from ThermoFisher (Waltham, MA, USA). The sources of antibodies were listed in the **supplementary table 1**
Genes (61): RPSA2, RHOBTB1, MRPS30, HNRNPUL2, SDHA, BSDC1, NDUFAB1, EIF2B4, FMNL3, SH3KBP1, DCUN1D2, HSPE1, ZNF521, GPT2, ARHGEF3, CISH, CHCHD10, RPL22L1, RRAD, HSCB, SCN5A, RAI14, STRN4, NDUFS4, ATP6V0A1, RPSA, C5orf24, COX5A, RPS11, PRDX4, RPL35A, TGM2, RAB12, KBTBD3, CRY2, TP53INP2, RPS20, ECE1, NDUFA12, ATP5MG, NDUFB7, RPS4X, SIRPA, GCK, HBB, APLP2, RPS18, C5orf15, OGDHL, WDR12, ELOC, RPS15, PPP1R14B, STAT5A, RAN, MAP3K20, TUBA4A, AQP1, SMG5, RAC1, MAPKAPK2

Column: media-1.pdf-19-ENSG00000213619; media-1.pdf-19-NDUFS3
Caption: obtained from ThermoFisher (Waltham, MA, USA). The sources of antibodies were listed in the **supplementary table 1**
Genes (41): MIA2, VWA7, NARF, SLC25A3, HYOU1, DCUN1D5, CPXM2, OGDH, EIF3F, RPS27L, CHCHD1, MAN1C1, MAP3K6, GPBP1L1, C6orf136, PROX1, GIT1, NPLOC4, PI4KB, ATP5F1C, MYO1C, BTG2, RTRAF, GABARAPL1, BAG1, PITPNB, PFDN6, TUBA3D, PSTK, NFE2L1, C3, DNAJC19, DOK7, UBE2E3, INKA2, CXCL5, DCAF8L2, UQCC5, NAXE, PFN2, EMP1

Column: media-1.pdf-20-Target
Caption: obtained from ThermoFisher (Waltham, MA, USA). The sources of antibodies were listed in the **supplementary table 1**
Genes (15): MFN2, NDUFAB1, ATP5MC3, ATP5MG, NDUFA2, PER1, GYS1, SLC6A6, NDUFA1, PYGB, SCN5A, GNA12, ATP5F1C, NDUFS3, OGDH
